Paper: PMC7533014
Gene lists read by software from the paper's tables and supplementary files (Rummagene). Names were converted to human gene symbols, whatever the organism studied; row order is not kept.

Column: ECAM2020-3670309.nxml--Target
Caption: 2. Topological parameters of the top 10 targets with high DC are shown in **Table 2**  Topological parameter of top 10 core targetsHDAC1HTTAKT1HDGFRC3H1CBX8HDAC2SUMO1RPSARPLP0
Genes (10): AKT1, CBX8, HDAC1, HDAC2, HDGF, HTT, RC3H1, RPLP0, RPSA, SUMO1
